Paper: PMC11160132
Gene lists read by software from the paper's tables and supplementary files (Rummagene). Names were converted to human gene symbols, whatever the organism studied; row order is not kept.

Column: AnnalsATS.202303-215OC.nxml-Table_1-Nearest_Genes
Genes (22): MECOM, NEDD1, ZFP64, PRELID3B, PSMD7, CACNB2, BMP6, FTO, RCC1L, SLC9A4, PTBP2, METTL15, BAZ2A, GIPR, TMLHE, NRXN3, GAPVD1, AUTS2, PAX2, ABTB3, PRUNE2, GABRB1
